Paper: PMC3889646
Source: Rummagene, which extracts columns of genes from supplementary tables. Genes are given as human symbols even where the study used another organism, and not in the table's order.

Column: v1.xml-Table_3-Gene
Genes (23): BRCA2, ARID1B, EP300, KMT2C, ZMYM3, BCOR, CREBBP, CTR9, KDM5A, REST, EYA4, TRRAP, KDM6A, KDM1A, LDB1, KDM4C, CTCF, TLK2, TAF1, SMARCA4, SETD2, HDAC9, CHD7
